Source: Rummagene, which extracts columns of genes from supplementary tables. Genes are given as human symbols even where the study used another organism, and not in the table's order.

Genes (32): AREG, BGN, CAPG, COL4A1, COL4A2, CXCL1, DPYSL3, ELN, FERMT2, FN1, FSTL3, IGFBP3, IL6, INHBA, ITGAV, ITGB5, JUN, LRP1, MAGEE1, MYL9, NNMT, NOTCH2, PCOLCE2, PDGFRB, SDC4, SGCD, SLIT3, SNAI2, TGFBR3, TNC, TNFAIP3, TPM1
Column: med-2022-0476-Table-S3.xlsx-DEMT_DElnc_correlation-mRNA
Caption: Supplementary Table 3

Genes (2300): A2M, AANAT, AASS, ABCB1, ABCG8, ABHD17B, ABHD17C, ABHD5, ABHD6, ABI1, ABLIM3, ABO, ABRA, ABRAXAS2, ABT1, ACAD8, ACBD5, ACBD6, ACER2, ACER3, ACKR5, ACOD1, ACOT12, ACP3, ACP5, ACRV1, ACTBL2, ACTG2, ACTL6B, ACTL8, ACTN1, ACTN3, ACTR6, ACTRT1, ACTRT2, ADAM11, ADAM21, ADAM22, ADAMTS19, ADAMTS2, ADAMTS7, ADAMTSL1, ADAP2, ADCYAP1R1, ADD3, ADGRA1, ADGRA2, ADGRD2, ADGRG3, ADH5, ADHFE1, ADM, ADM5, ADRA1A, ADRA2A, ADRA2C, ADSS2, AFAP1L1, AFG1L, AFG2B, AGA, AGFG1, AGMAT, AGO3, AGPAT4, AGPAT5, AGTRAP, AHI1, AHRR, AHSP, AIFM3, AKAP3, AKAP5, AKNA, AKR1E2, AKTIP, ALDH1L1, ALDH3A1, ALG14, ALG9, ALX1, ALYREF, AMD1, AMDHD2, AMH, AMN, AMPH, ANGEL2, ANGPTL2, ANGPTL8, ANKHD1-EIF4EBP3, ANKLE1, ANKRA2, ANKRD12, ANKRD26, ANKRD37, ANKRD54, ANKRD6, ANKRD63, ANTXR1, ANXA10, ANXA9, AP1AR, AP1S1, AP3M2, AP4S1, APMAP, APOBEC3H, AQP10, AQP11, AQP8, ARAP2, AREG, ARHGAP22, ARHGAP25, ARHGAP6, ARHGAP8, ARHGDIG, ARHGEF10L, ARHGEF12, ARHGEF19, ARHGEF28, ARHGEF33, ARHGEF9, ARID4A, ARK2C, ARL13B, ARL4A, ARL4C, ARL5B, ARL6, ARMC2, ARRDC3, ARSI, ART1, ART3, ARVCF, ASAP3, ASB15, ASB2, ASIC2, ASIC5, ASRGL1, ASTE1, ATAD2, ATAD3B, ATG10, ATG2B, ATIC, ATP1A4, ATP1B1, ATP2B3, ATP5F1E, ATP5PB, ATP8A1, ATP9A, ATXN7, ATXN8, AVEN, AVPI1, AVPR1B, AXL, AZU1, B3GAT1, B3GNT2, B3GNT3, B3GNT7, B3GNT8, B4GALNT1, B4GALT4, BAG2, BARHL1, BATF3, BBOX1, BBS4, BCAM, BCL10, BCL2L10, BCL7B, BCL7C, BCO1, BCOR, BDP1, BEST2, BEST3, BFSP1, BGN, BHLHA9, BICD2, BIRC7, BLOC1S2, BLTP3A, BMP8A, BMPR2, BNC2, BOD1, BPIFA1, BPIFB2, BRD8, BRF2, BRIP1, BRMS1, BRMS1L, BRS3, BRWD1, BSND, BST1, BST2, BTBD18, BTG3, BTNL3, C10orf105, C10orf53, C10orf88, C11orf52, C11orf91, C14orf180, C16orf82, C16orf89, C17orf100, C17orf107, C17orf58, C19orf38, C1QL2, C1QTNF3, C1QTNF4, C1QTNF5, C1orf116, C1orf198, C1orf21, C1orf210, C1orf216, C1orf50, C1orf87, C1orf94, C20orf144, C22orf31, C2CD4C, C5AR2, C5orf34, C5orf58, C6orf15, C7, C8G, C8orf33, C9orf78, CAB39L, CABLES2, CABP1, CABP5, CACNA1F, CACNA1H, CACNA2D2, CACNB3, CACNB4, CACNG8, CACTIN, CALHM3, CAMK2N1, CAMLG, CAND1, CAPG, CAPN13, CAPN2, CAPZA3, CARD9, CARNMT1, CASP14, CASZ1, CATIP, CATSPER3, CAVIN1, CBLB, CCDC112, CCDC126, CCDC17, CCDC172, CCDC183, CCDC186, CCDC191, CCDC71L, CCDC8, CCDC81, CCL19, CCL20, CCL24, CCL4, CCN6, CCNB1IP1, CCNB2, CCNB3, CCNDBP1, CCNE1, CCNP, CCR2, CCR6, CCRL2, CCSER2, CCT5, CCT6B, CD164L2, CD177, CD247, CD300A, CD6, CD68, CD70, CD80, CD8A, CD93, CDC14A, CDC20, CDC37L1, CDC42BPA, CDC42SE1, CDC42SE2, CDH19, CDH22, CDH4, CDH5, CDHR1, CDHR2, CDHR5, CDK5R2, CDK5RAP1, CDK8, CDKN1C, CDKN2AIP, CDR2L, CDRT15, CDRT15L2, CEACAM16, CEACAM19, CEACAM4, CEBPE, CELF5, CELSR2, CEMIP2, CEND1, CENPC, CENPL, CEP120, CEP128, CEP152, CEP170B, CEP41, CEP78, CEP85L, CERKL, CES2, CETP, CFAP20, CFAP410, CFAP47, CFAP61, CFAP74, CFC1, CFL2, CHAF1B, CHCHD10, CHI3L2, CHIC2, CHMP1B, CHMP6, CHN1, CHRD, CHRNA10, CHST10, CHST2, CHURC1, CIAPIN1, CIB3, CIITA, CIMAP1D, CIMIP1, CISH, CKAP5, CKS2, CLASP1, CLCN1, CLCNKA, CLDN11, CLDN19, CLDN2, CLDN24, CLDN3, CLDN5, CLDN9, CLDND2, CLEC12B, CLEC1B, CLEC2L, CLEC3B, CLEC4G, CLIC2, CLN8, CLTCL1, CLU, CMC1, CMTM2, CMTM4, CMYA5, CNDP2, CNGB1, CNNM1, CNNM2, CNOT8, CNR1, CNTF, CNTN3, CNTN4, COL18A1, COL20A1, COL23A1, COL4A1, COL4A2, COL9A2, COLGALT1, COLGALT2, COLQ, COMMD10, COPS5, COQ10B, CORT, COX18, COX19, COX5A, COXFA4L3, CPEB1, CPLANE2, CPNE2, CPNE5, CPNE6, CPNE7, CPNE9, CPQ, CRADD, CRBN, CREB3L1, CREBBP, CREBRF, CREM, CRH, CRHR1, CRIM1, CRLS1, CRTAC1, CRYBB3, CRYBG2, CRYGA, CSAG1, CSAG3, CSNK1A1, CSNK1G3, CST7, CSTF2T, CSTPP1, CTAG1A, CTAG2, CTCF, CTDSP2, CTF1, CTPS1, CTSE, CTSL, CTSW, CUL3, CX3CL1, CXCL1, CXCL2, CXCL3, CXCL8, CXorf49B, CYP11A1, CYP1A1, CYP21A2, CYP27A1, CYP4F22, CYREN, DACT3, DAGLB, DBF4, DBR1, DCAF12L2, DCK, DCLRE1B, DCP2, DCUN1D1, DCUN1D2, DCUN1D3, DDTL, DDX23, DDX27, DDX31, DDX3Y, DEFB1, DEFB105B, DEFB107A, DEFB124, DEFB134, DEFB4A, DEK, DENND2B, DENND4A, DENND6B, DERL2, DET1, DGKG, DHDH, DHRS13, DHRS2, DHX36, DHX40, DIP2B, DKKL1, DLAT, DLD, DLEU7, DLG3, DLG5, DLGAP5, DLK2, DMTN, DNAJB1, DNAJB6, DNAJC28, DNAJC8, DNAL4, DOCK11, DOCK6, DOHH, DOK4, DPH3, DPYSL3, DRD3, DRD4, DSTN, DTHD1, DTYMK, DUOXA1, DUSP12, DUSP14, DUSP26, DUSP3, DUX4, DYNLT4, DYRK1B, DYRK2, DYTN, DZANK1, EAF1, EBAG9, EBF4, ECRG4, ECT2, EDNRB, EEPD1, EFCC1, EFHD2, EFNA2, EGF, EGFL7, EGFLAM, EGR3, EID3, EIF2S1, EIF5A2, ELAC1, ELANE, ELAPOR2, ELF1, ELF4, ELMO2, ELMOD2, ELN, ELSPBP1, EMC9, EML2, ENO4, ENPP4, ENPP5, ENTPD8, ENTREP1, EOMES, EPB41L4A, EPB41L5, EPHX3, EPHX4, EPS8L2, ERBB2, ERCC5, ERFE, ERG, ERGIC2, ERLEC1, ERMAP, ERRFI1, ESAM, ESPL1, ESRRA, ETF1, ETFRF1, ETNK2, ETS1, ETV4, EVPL, EVX1, EXOC8, EXOG, EXOSC10, EXTL2, EZH2, F2R, F2RL3, FABP9, FADS3, FADS6, FAH, FAIM2, FAM110D, FAM131A, FAM163B, FAM167B, FAM169A, FAM171A2, FAM177B, FAM184B, FAM199X, FAM217A, FAM221A, FAM241B, FAM25A, FAM25C, FAM3C, FAM47A, FAM76A, FAM76B, FAM89A, FANK1, FASLG, FBXL14, FBXL7, FBXO41, FBXO5, FBXO8, FBXW2, FBXW9, FCGR3A, FCHSD1, FCN3, FCRL6, FERD3L, FERMT2, FERMT3, FEZ1, FGD2, FGD6, FGF17, FGF7, FGF8, FGFBP2, FGL1, FICD, FIGNL1, FKRP, FLI1, FLVCR1, FLYWCH2, FMO1, FMO2, FN1, FNBP4, FNDC11, FNTA, FOLR1, FOLR2, FOLR3, FOSL2, FOXB1, FOXC1, FOXE3, FOXJ1, FOXK1, FOXO1, FRMD1, FRMD4B, FRMD5, FRS2, FSCN2, FSD1, FSTL3, FTMT, FUT1, FUT3, FUT8, FXYD1, FXYD6, FYN, FZD9, G0S2, G2E3, G3BP2, GAB4, GABARAPL1, GABBR1, GABRA3, GABRD, GABRR3, GADD45G, GADL1, GAGE2B, GALNT12, GALNT3, GALNT9, GALR2, GAS2L2, GATA2, GATA3, GBGT1, GCLM, GCM1, GCSAML, GDF1, GDF15, GDF5, GDF7, GDF9, GFOD1, GFPT2, GGPS1, GGT6, GHITM, GINS2, GINS4, GIPR, GJA4, GK5, GLA, GLIS2, GLTPD2, GLYATL1, GMDS, GNA15, GNAL, GNAO1, GNAT2, GNAZ, GNB3, GNB4, GNG11, GNG13, GNG2, GNL2, GNLY, GOLGA2, GOLGA6C, GOLIM4, GOLM2, GORAB, GORASP1, GP9, GPA33, GPATCH8, GPBAR1, GPC2, GPD1, GPER1, GPHA2, GPHB5, GPIHBP1, GPKOW, GPN1, GPR150, GPR153, GPR17, GPR179, GPR180, GPR183, GPR19, GPR25, GPR3, GPR31, GPR32, GPR35, GPR39, GPR68, GPR78, GPRASP1, GPRIN2, GPSM1, GPX3, GRAPL, GRB2, GRHL2, GRIK5, GRIN1, GRIN3B, GRK3, GRM4, GRXCR2, GSAP, GSG1L, GTF2H3, GTF3C1, GZMA, GZMB, GZMH, H1-1, H1-5, H1-7, H1-8, H2AC25, H2AC4, H2BC21, H2BC26, H3C15, H4C16, H4C7, HABP4, HACD2, HACE1, HAP1, HARS1, HARS2, HAVCR2, HBM, HBQ1, HCRTR1, HDAC10, HDAC11, HDGFL1, HECTD2, HELB, HELT, HELZ, HERC3, HERPUD2, HES1, HGF, HHATL, HIF1A, HIGD1A, HINT3, HIRA, HIRIP3, HK3, HLX, HMGCS1, HMGXB4, HNRNPA0, HNRNPLL, HOMER3, HOPX, HOXA11, HOXA2, HOXC5, HOXD9, HP, HPGD, HPR, HRC, HRH1, HSD3B1, HSF5, HSPA12B, HSPG2, HTATSF1, HTR1B, HTR7, HVCN1, HYCC1, HYCC2, IBA57, ICMT, IDI1, IER3, IFIT1B, IFNA4, IFNL1, IFRD1, IFT52, IFT56, IGF2BP2, IGFALS, IGFBP3, IGFL3, IGHMBP2, IGSF1, IGSF9B, IKZF2, IKZF5, IL13RA1, IL17B, IL17C, IL17RA, IL17RC, IL17REL, IL18R1, IL1A, IL1B, IL1R1, IL20, IL21, IL26, IL27, IL36B, IL5RA, IL6, IL7R, IMPA2, INF2, ING4, INHBA, INMT, INSIG2, INSL6, INSRR, INTS12, INTS8, IPO5, IPPK, IQCF2, IQCF3, IQSEC1, IRAK2, IRF5, ISLR2, ITCH, ITGA2B, ITGAV, ITGB1BP2, ITGB5, ITGBL1, ITPR1, ITPR3, ITPRIPL2, IVL, JAK1, JAKMIP1, JAKMIP2, JAZF1, JMJD8, JMY, JOSD1, JPH3, JRK, JUN, KANK3, KANSL1L, KAT7, KAZALD1, KBTBD13, KBTBD2, KBTBD4, KBTBD6, KCNA6, KCNAB3, KCNC3, KCNC4, KCND2, KCNE1, KCNH3, KCNJ1, KCNJ11, KCNJ16, KCNK15, KCNK18, KCNK3, KCNK4, KCNK9, KCNMB1, KCNMB4, KCNQ4, KCTD11, KCTD12, KDM6A, KIAA0930, KIAA1191, KIF16B, KIF17, KIF18B, KIF27, KIF3A, KIR2DL2, KIR2DL4, KIR2DL5A, KIR2DS2, KIR2DS3, KIR2DS4, KIR3DL1, KIR3DL2, KIRREL1, KISS1, KITLG, KLB, KLC2, KLC3, KLF3, KLF5, KLHDC1, KLHDC10, KLHDC2, KLHDC7B, KLHL15, KLHL3, KLK2, KLKB1, KLRB1, KLRC1, KLRC3, KLRC4, KLRD1, KLRF1, KLRG1, KMO, KMT5C, KPNA1, KPRP, KRABD2, KRT10, KRT15, KRT26, KRT32, KRT33B, KRT77, KRT82, KRT86, KRT9, KRTAP10-10, KRTAP10-12, KRTAP10-5, KRTAP10-6, KRTAP10-8, KRTAP10-9, KRTAP13-1, KRTAP19-2, KRTAP19-7, KRTAP20-1, KRTAP4-1, KRTAP4-12, KRTAP4-7, KRTAP5-7, KRTAP6-1, KRTAP9-1, KRTAP9-7, KRTDAP, KY, LAIR1, LAIR2, LAMB3, LARS2, LATS1, LAYN, LBX1, LCE1A, LCN15, LCN2, LCN8, LCN9, LCOR, LCP1, LDLRAD4, LDOC1, LELP1, LENG9, LGALS3BP, LGR6, LHB, LHFPL3, LHX9, LILRA6, LIM2, LIMCH1, LIN7A, LINGO2, LINS1, LIPH, LIX1, LKAAEAR1, LMAN1, LMAN1L, LMNB1, LMO2, LMX1B, LOC441239, LONP2, LONRF1, LONRF3, LOXHD1, LPA, LPAR1, LRIF1, LRP1, LRRC10, LRRC19, LRRC30, LRRC42, LRRC47, LRRC58, LRRK1, LRRN2, LRRN4, LRRTM1, LSM3, LSS, LTBP1, LTBR, LTC4S, LTK, LTN1, LY6G6D, LY6G6F, LY6H, LY96, LYNX1, LYRM7, LYZL2, MAB21L2, MACC1, MACF1, MACO1, MAFA, MAGED1, MAGED4B, MAGEE1, MAGEE2, MAGEL2, MAK16, MAL, MAN1A1, MANEAL, MAP1A, MAP1LC3C, MAP3K10, MAP3K19, MAP3K7, MAP4K3, MAP4K5, MAP6, MAP7, MAP7D3, MAPK1IP1L, MAPK9, MARCO, MARVELD1, MAST4, MAT1A, MB, MB21D2, MBOAT1, MCM2, MCM6, MCMDC2, MCPH1, MCTP2, MDN1, ME1, ME3, MEAF6, MECR, MED16, MED17, MED18, MED21, MED26, MED30, MED31, MED4, MEGF11, MEIOB, MEOX1, MEP1A, METAP2, METRNL, METTL14, METTL18, METTL6, METTL9, MFAP1, MFAP3L, MFSD2B, MGAT2, MGAT4A, MIB1, MICU3, MIDN, MIGA2, MIMS1, MLC1, MMD, MMP11, MMP23B, MNDA, MOAP1, MORC2, MORF4L2, MOS, MPHOSPH6, MPHOSPH8, MPIG6B, MPP1, MPV17L, MRGPRD, MRI1, MROH6, MRPL3, MRPL30, MRPL42, MRPL9, MRS2, MS4A10, MS4A4A, MSH6, MSR1, MT3, MTERF3, MTERF4, MTFR1, MTM1, MTMR4, MTMR8, MTNR1B, MTPAP, MUC3A, MUC5AC, MUC6, MVD, MVK, MXRA7, MYBL1, MYBPC3, MYBPH, MYCL, MYF5, MYH14, MYL11, MYL2, MYL5, MYL7, MYL9, MYLK2, MYO1A, MYO1C, MYO3B, MYO7A, MYOD1, MYSM1, MZT1, NAA15, NAE1, NAMPT, NANOS1, NANOS2, NANP, NAP1L2, NAP1L3, NAP1L5, NARS2, NAT1, NAT16, NAV1, NCALD, NCAM1, NCAPD3, NCCRP1, NCF2, NCK1, NCLN, NDFIP2, NDRG2, NDRG3, NDUFA9, NDUFAF5, NDUFB2, NECTIN3, NEGR1, NEMP1, NEURL1B, NEUROG3, NFIX, NFKB1, NFU1, NGB, NGF, NGRN, NHERF2, NHLRC4, NHSL1, NIM1K, NKG7, NKIRAS1, NKRF, NKX2-5, NLGN2, NLN, NLRC3, NLRC4, NLRP2, NMB, NME8, NMNAT2, NMRK1, NNMT, NOG, NOTCH2, NPAS1, NPB, NPC1, NPDC1, NPM3, NPR2, NPSA, NPY, NQO1, NR2C1, NR2E1, NR3C2, NR4A1, NR4A3, NRF1, NRG1, NRGN, NRIP2, NRXN2, NSG1, NT5C1A, NT5DC2, NTN4, NUAK1, NUDCD2, NUDT13, NUDT15, NUDT16, NUDT16L1, NUDT6, NUDT8, NUP205, NUP54, NUP98, NUPR1, NUTM2A, NWD1, NXF3, NXNL1, NXT2, NYAP1, ODAD3, ODF4, OGFR, OLFML1, OLFML2B, OLIG1, OPALIN, OPLAH, OPN4, OPRL1, OPTC, OR10A6, OR10AD1, OR10H1, OR10W1, OR13C8, OR13G1, OR14A16, OR1F1, OR1J1, OR1J4, OR1K1, OR1L6, OR1N2, OR2A5, OR2A7, OR2AG1, OR2AG2, OR2C1, OR2D2, OR2J2, OR2T34, OR2T6, OR3A3, OR4A15, OR4C3, OR4D1, OR4F15, OR4M1, OR4N5, OR51B6, OR52K2, OR52L1, OR56A4, OR5A2, OR5AS1, OR5C1, OR5H1, OR5H14, OR8U1, OR9G4, ORAI2, OSBPL8, OSER1, OSMR, OSR2, OTC, OTOF, OTOP2, OTP, OTUD7B, OVCH1, OXER1, P2RY8, P3H2, P3H4, P4HA1, P4HA3, P4HTM, PADI3, PADI4, PADI6, PAFAH1B2, PAFAH1B3, PAGE1, PAK2, PALM2AKAP2, PAPSS2, PAQR6, PARD6A, PARP11, PARP16, PARP2, PARP6, PASK, PATL2, PAX8, PAXBP1, PBX3, PC, PCARE, PCCB, PCDH1, PCDH10, PCDH12, PCDHA13, PCDHA7, PCDHB11, PCDHB8, PCDHGA5, PCDHGB3, PCDHGC3, PCNA, PCOLCE2, PCSK1N, PCSK6, PDCD1, PDCD2L, PDCD6, PDCL, PDE4B, PDE4D, PDE6C, PDE6G, PDE6H, PDGFA, PDGFD, PDGFRB, PDIK1L, PDLIM7, PDRG1, PDXDC1, PDZD2, PDZK1IP1, PET117, PFDN1, PFN3, PGAP4, PGGT1B, PGLYRP2, PGP, PHF12, PHF20L1, PHF21A, PHLDA1, PHLDA2, PHLPP2, PHYHIP, PICK1, PIDD1, PIF1, PIGA, PIGT, PIGV, PIH1D2, PIK3C2B, PIK3R1, PIK3R2, PIK3R6, PIM3, PIP4K2A, PIP5KL1, PITPNB, PIWIL2, PKD1L2, PKDCC, PKDREJ, PKIG, PKLR, PKMYT1, PKN1, PLA2G10, PLA2G12B, PLA2G2D, PLA2G4D, PLA2G4F, PLA2G5, PLA2R1, PLAAT1, PLAAT5, PLAGL1, PLAU, PLBD1, PLCB3, PLCL1, PLCXD2, PLEC, PLEKHG4, PLEKHH3, PLEKHN1, PLET1, PLIN4, PLK2, PLPP1, PLPPR3, PLTP, PLXNA1, PLXNA4, PLXNB1, PLXNB2, PMAIP1, PNMA3, PNMA6A, PNN, PNOC, PNPLA5, PNPO, PODN, POLD1, POLR1F, POLR3F, POLR3G, POMP, POMT1, POMT2, POU2F2, POU3F3, POU3F4, PPAN-P2RY11, PPARG, PPIAL4G, PPID, PPIE, PPM1D, PPP1R13L, PPP1R14A, PPP1R15A, PPP1R15B, PPP1R16B, PPP1R3F, PPP2CA, PPP2R3A, PPP4R1, PPT2, PPY, PRADC1, PRAM1, PRAMEF12, PRAMEF7, PRCC, PRCD, PRF1, PRG3, PRIM2, PRKACA, PRKAG3, PRKCH, PRKCQ, PRKD1, PRLH, PRMT6, PROB1, PRODH, PRODH2, PROKR2, PROM1, PROS1, PRPF39, PRPH2, PRPS2, PRPSAP1, PRR15, PRR20B, PRR29, PRR32, PRR5L, PRRT2, PRSS12, PRSS36, PRSS38, PRSS50, PRSS8, PRTN3, PSMB11, PSME4, PSPN, PTGDS, PTGER1, PTGER2, PTGER4, PTGES, PTK7, PTN, PTPN7, PTPRA, PTPRH, PTPRJ, PTS, PTX4, PUS7L, PUSL1, PWP1, PYDC2, PYM1, PZP, QSER1, QTMAN, R3HCC1L, RAB11FIP3, RAB17, RAB21, RAB24, RAB2A, RAB3IL1, RAB44, RAB5IF, RABEPK, RABGGTB, RACGAP1, RADX, RALA, RALGAPB, RALYL, RAPGEFL1, RAPH1, RARB, RARRES2, RASAL1, RASSF4, RAVER1, RBBP9, RBPJL, RBSN, RC3H1, RCAN1, RCN2, RCN3, RDH12, RDH13, RECQL, REG3A, REN, REV1, RFX4, RFXAP, RGL1, RGPD5, RGS1, RGS12, RGS18, RGS22, RGS9, RHOBTB3, RHOH, RHOU, RHOV, RIBC1, RIC1, RIMS4, RIN1, RIOK2, RLN2, RLN3, RNASE11, RNASE13, RNASE2, RNASEL, RNF125, RNF139, RNF151, RNF152, RNF166, RNF183, RNF187, RNF19A, RNF2, RNF224, RNF4, RNMT, RO60, ROGDI, ROPN1L, RORA, RORB, RPP25, RPP38, RPS19BP1, RPS6KC1, RRAGB, RRAS2, RRM2, RRN3, RRP1, RRP8, RTEL1, RTKN, RTN4, RTP5, RUFY2, RUFY4, RUNDC3A, RUNX3, RUSC1, RWDD2B, RXFP2, RXFP3, RYR3, S100A12, S100A14, S1PR1, S1PR5, SACK1C, SALL3, SAMD4A, SAMSN1, SAMTOR, SAR1A, SARAF, SARDH, SARS2, SAXO1, SAYSD1, SBDS, SCAI, SCAMP5, SCARA3, SCEL, SCG5, SCML1, SCN1B, SCN8A, SCNN1D, SCOC, SCTR, SCUBE1, SCUBE2, SCUBE3, SDC4, SDCBP2, SDIM1, SEC14L2, SEC14L4, SEC22A, SEC22B, SEC22C, SEC23A, SEC24A, SECTM1, SELENOK, SEMA3B, SEMA3F, SEMA4A, SEMA5B, SEMA6C, SENP5, SENP6, SERF1A, SERPINA10, SERPINB10, SERPINB2, SERPINB8, SERPINI1, SERTAD1, SESN2, SETD1B, SETD6, SETMAR, SF3B4, SF3B6, SFR1, SFTPD, SGCA, SGCD, SGSM1, SH2D1B, SH2D2A, SH2D4A, SH3GL3, SHANK1, SHANK3, SHC4, SHH, SHISA3, SHISA6, SHISA8, SHROOM1, SHROOM4, SHTN1, SIGIRR, SIGLEC11, SIGLEC9, SIGMAR1, SIK1, SIK3, SIKE1, SIM1, SIRAL2, SIRPB2, SIRPD, SKAP2, SKIC8, SLA, SLAMF7, SLBP, SLC11A1, SLC13A4, SLC14A1, SLC16A10, SLC16A13, SLC17A7, SLC1A5, SLC22A10, SLC22A12, SLC22A16, SLC22A17, SLC22A31, SLC22A7, SLC23A1, SLC25A30, SLC25A36, SLC25A37, SLC25A38, SLC27A6, SLC28A2, SLC30A3, SLC30A4, SLC30A5, SLC30A7, SLC35A3, SLC35G2, SLC37A1, SLC37A2, SLC38A2, SLC38A5, SLC38A8, SLC41A1, SLC43A1, SLC4A1, SLC4A11, SLC4A4, SLC51A, SLC5A11, SLC67A2, SLC6A11, SLC71A1, SLC9A6, SLC9A8, SLCO4C1, SLCO6A1, SLFN12, SLFN13, SLIT3, SLTM, SMAD7, SMARCA1, SMARCAD1, SMARCD1, SMC4, SMC5, SMCO4, SMDT1, SMIM13, SMIM20, SMIM5, SMR3A, SMU1, SMURF1, SNAI2, SNCA, SNIP1, SNRPA1, SNTB2, SNX16, SNX25, SOCS2, SOWAHD, SOX7, SP100, SPACA5, SPAG1, SPAG9, SPANXN4, SPANXN5, SPART, SPATA2, SPATA45, SPATA46, SPC24, SPDEF, SPDYE4, SPEF2, SPINK7, SPINT4, SPIRE2, SPMIP6, SPN, SPNS2, SPRR2D, SPTLC1, SRD5A1, SRF, SRMS, SRPK2, SRPX2, SRRD, SRSF12, SSTR4, ST14, ST6GALNAC5, ST8SIA3, ST8SIA6, STAB1, STAC2, STAG1, STC1, STEAP3, STEAP4, STOML3, STPG3, STXBP5, STYK1, SULF2, SUPT20HL2, SUV39H1, SV2B, SV2C, SWSAP1, SYAP1, SYCE1, SYCE3, SYCP1, SYCP2, SYNE1, SYNM, SYT11, SYT3, SYTL2, SYTL3, TAAR2, TADA2B, TAF2, TAF9B, TANC2, TAP2, TARM1, TAS2R10, TASOR2, TATDN3, TBC1D23, TBC1D26, TBC1D8, TBCC, TBP, TBX10, TBX2, TBX6, TCF12, TCF7L1, TCTN1, TCTN3, TDP1, TEAD2, TEAD3, TEF, TENT2, TENT4B, TERT, TESK2, TEX13A, TEX13B, TEX30, TFDP2, TFDP3, TFE3, TFF1, TGFB1I1, TGFB3, TGFBR1, TGFBR3, TGM3, TGM7, TH, THAP6, THAP9, THEM5, THNSL2, THPO, TICRR, TIGD2, TIGD5, TIGIT, TIMP2, TINAGL1, TIPIN, TJP2, TJP3, TLE5, TLN2, TLR5, TM4SF19, TM4SF5, TM6SF2, TMCC2, TMCC3, TMCO2, TMED10, TMED2, TMEM121B, TMEM125, TMEM132A, TMEM144, TMEM174, TMEM179, TMEM190, TMEM200B, TMEM217, TMEM229A, TMEM239, TMEM240, TMEM259, TMEM40, TMEM64, TMEM91, TMPO, TMPRSS11E, TMPRSS3, TMSB15B, TMT1B, TMX1, TNC, TNFAIP3, TNFAIP6, TNFSF10, TNFSF9, TNKS, TNNI2, TNNT2, TNR, TOGARAM2, TOMM20, TOMM70, TOPORS, TOR1AIP1, TOX, TOX2, TP53AIP1, TP53BP2, TP73, TPM1, TPO, TPPP, TPRKB, TRAF7, TRAIP, TRAPPC3L, TRAPPC6B, TRAPPC9, TRDN, TREH, TRIAP1, TRIB3, TRIM10, TRIM13, TRIM2, TRIM3, TRIM32, TRIM39, TRIM40, TRIM47, TRIM59, TRIM61, TRIM66, TRIM72, TRMT11, TRPM5, TRPM8, TRPV1, TSEN54, TSN, TSNAXIP1, TSPAN31, TSPAN8, TSPAN9, TSPO2, TSSK6, TTBK1, TTC21A, TTC3, TTC38, TTC39B, TTYH3, TUBA8, TUBB2A, TUBGCP5, TULP1, TUT1, TWF1, TXK, TXNDC16, TXNDC2, TYSND1, TYW2, TYW3, UAP1, UBA2, UBD, UBE2S, UBE2V2, UBL5, UBR7, UBXN11, UGT2B11, UHRF1, UNCX, UNK, UPB1, UPK1A, UQCC6, USH1C, USP15, USP18, USP24, USP25, USP46, USP47, USP51, USP8, UST, UTP15, UTP20, UVRAG, VAMP4, VARS1, VASH2, VBP1, VCPIP1, VDR, VIP, VIPAS39, VIRMA, VMA12, VMA22, VNN1, VPS26C, VPS4B, VPS54, VRK1, VSIG10L, VSIG2, VXN, WARS2, WDR35, WDR47, WDR59, WDR62, WDR89, WEE1, WFIKKN1, WFS1, WNK4, WTAP, WWTR1, XAGE2, XBP1, XCL1, XCR1, XKR3, XRCC4, YBX2, YTHDC1, YWHAG, YY1AP1, ZAN, ZBED6, ZBTB1, ZBTB11, ZBTB14, ZBTB3, ZBTB34, ZBTB38, ZBTB41, ZBTB43, ZBTB45, ZBTB8A, ZBTB9, ZC3HAV1L, ZCCHC10, ZCCHC3, ZCWPW1, ZDHHC6, ZFAND1, ZFP1, ZFP36L2, ZFP37, ZFP42, ZFP82, ZFX, ZFYVE16, ZKSCAN5, ZMAT4, ZNF146, ZNF148, ZNF157, ZNF180, ZNF197, ZNF205, ZNF207, ZNF208, ZNF211, ZNF213, ZNF22, ZNF227, ZNF236, ZNF25, ZNF250, ZNF251, ZNF26, ZNF268, ZNF286A, ZNF287, ZNF32, ZNF354A, ZNF354C, ZNF366, ZNF383, ZNF395, ZNF416, ZNF419, ZNF429, ZNF430, ZNF442, ZNF443, ZNF467, ZNF469, ZNF492, ZNF512, ZNF518A, ZNF524, ZNF548, ZNF555, ZNF566, ZNF571, ZNF585A, ZNF595, ZNF613, ZNF615, ZNF621, ZNF622, ZNF627, ZNF639, ZNF649, ZNF654, ZNF671, ZNF675, ZNF676, ZNF680, ZNF703, ZNF728, ZNF730, ZNF75A, ZNF805, ZNF814, ZNF821, ZNF823, ZNF829, ZNF83, ZNF831, ZNF835, ZNF845, ZNHIT3, ZNHIT6, ZSWIM9, ZXDA, ZZEF1
Column: med-2022-0476-Table-S2.xlsx-Sheet1-Symbol
Caption: Supplementary Table 2

Genes (7): EMB, KCNK10, LAT, LMNB2, MEF2C, MYEOV, UNC79
Column: med-2022-0476.nxml--Gene
Caption: identified seven diagnostic lncRNAs regulated their nearby genes via the cis-regulatory manner, except RP11-103H7.3 (**Table 2**)  Seven EMT-related diagnostic lncRNAs regulated their nearby genes via the cis-regulatory mannerEMBMEF2CMYEOVKCNK10UNC79LATLMNB2

Paper: PMC9034345
